Paper: PMC7672522
Source: Rummagene, which extracts columns of genes from supplementary tables. Genes are given as human symbols even where the study used another organism, and not in the table's order.

Column: mmc2.xlsx-Blad1-Unnamed_2
Caption: Primers for qPCR, see **Table S1**  Table S1. Used Primers. Related to Figures 5 and 6
Genes (7): H2BC21, HPRT1, IL1B, IL6, MTOR, PFKP, TNF
